Paper: PMC6541416
Gene lists read by software from the paper's tables and supplementary files (Rummagene). Names were converted to human gene symbols, whatever the organism studied; row order is not kept.

Column: v1.xml-Table_3-Unnamed_0
Genes (30): AP1S2 BTD CAPN1 CEBPB EFNA1 ETFRF1 FAM107B FLRT3 KATNB1 LRRC1 MYO18A NOD1 NPLOC4 PLEKHO2 POLR3GL RAB27A SECISBP2L SGTB STRADB SWSAP1 TEP1 TERF1 THOC1 TIGD5 TK2 TMEM106A TMEM54 TOMM7 TRIM34 YARS2

Column: v1.xml-Table_5-Unnamed_0
Genes (30): BCL10 BTD CAPN1 CASK CSNK1G2 DOCK6 ECI2 ELMO3 ETFRF1 FASN KATNB1 MACROD1 NACC2 PKP3 RBFA RNH1 SACK1H SCYL1 STRADB SWSAP1 TEN1 TIGD5 TMEM54 TNIP2 TOLLIP TTC22 YARS2 YIPF2 ZNF512B ZNF699

Column: v1.xml-Table_6-Unnamed_0
Genes (30): ACOX3 CDKN2AIP CREG1 CSNK1G2 CTBP1 DGKQ FDPS GAK GFOD2 KLHL9 LAMTOR2 MAEA MAGED4B MAN2B2 NELFA PCGF3 PIGC PIGG POLR3C PRUNE1 RAB11B RBFA RPS27A TBC1D14 TCF25 TMEM129 TOLLIP TPD52L2 UVSSA XPNPEP1

Column: v1.xml-Table_7-Unnamed_0
Genes (27): ARHGAP1 B3GALT4 BCL11A CDKN1A CHIC2 CHST10 DNM2 GATAD1 GGT5 GRB7 H4C4 LAS1L LETM1 MAEA PAPOLG PDGFA PDGFRA PPARD PTAFR RIPOR1 RXRB SLC12A4 TMEM204 TOLLIP TOMM5 ZNF141 ZNF761
